Paper: PMC12316016
Source: Rummagene, which extracts columns of genes from supplementary tables. Genes are given as human symbols even where the study used another organism, and not in the table's order.

Column: awaf113_supplementary_data.pdf-2-Gene_of
Genes (6): COL4A2, APOE, LRRK2, SORT1, COL4A4, SORL1

Column: awaf113_supplementary_data.pdf-3-Unnamed_0
Genes (9): EDEM3, PPM1J, CLU, BDNF, TSPAN9, SLC25A45, CERS2, SLC47A1, KLHDC7A
